Paper: PMC10772254 (part 2 of 2)
Source: Rummagene, which extracts columns of genes from supplementary tables. Genes are given as human symbols even where the study used another organism, and not in the table's order.

Column: mmc1.docx-1-Targets_9
Caption: Multimedia component 1
Genes (295): AARS2, ABCB11, ACAT1, ADGRV1, AFG2A, AGRN, AGTR2, ALB, ALDH7A1, ALG12, ALG14, ALG2, ALG3, AMD1, AP3B2, APOE, ATP1A3, ATP8B1, AUH, AUTS2, B3GNT2, BAG6, BRCA1, BRWD3, C1QA, C1S, C2, C4A, CACNA1D, CACNA2D1, CALB1, CALCA, CAMP, CARD14, CASP2, CCDC85C, CCK, CCR1, CCR5, CD247, CD276, CD36, CD40, CD44, CD55, CD59, CD86, CDC42, CDON, CEBPD, CELF4, CEMIP2, CENPB, CEP128, CFAP96, CHRNA7, CLEC7A, CLN6, COX5A, CPT1B, CPT2, CSN3, CTSA, CTSG, CUBN, CUL3, CXCR3, DCDC1, DECR1, DGAT2L6, DHX34, DNAH7, DTNB, DYRK1A, ECHDC2, EDNRB, EIF2AK2, EIF2S2, ELP3, EMX2, EPM2A, EXOC7, EXOC8, F7, FBXO9, FCN2, FGF12, FGF14, FGFR3, FHL1, FRRS1L, FTSJ1, GABRA3, GAD1, GAL, GALK1, GAS6, GFAP, GGT1, GOLGA8J, GPANK1, GPHN, GRIK5, GRIN1, GRM5, GTPBP3, HADHA, HCN2, HCN4, HIVEP1, HLA-DMA, HLA-DPB1, HLA-DRB1, HMGCR, HSF1, HSPA8, IL16, IL1RAPL2, IL3, IRF2BPL, ITGAM, ITGAX, ITGB2, ITPA, ITPKC, JAKMIP1, KCNC1, KCND2, KCND3, KCNJ3, KCNMA1, KIAA0319, KITLG, KLHL28, KMT5B, LCN2, LIAS, LIPC, LIPT1, LOC102724428, LRP1, LTK, LY9, LYRM7, LYST, MAFK, MAP3K15, MARCHF6, MB, MDM2, ME2, MECP2, MEFV, MMP1, MMP9, MT-ND4, MT-ND5, MTFMT, MTHFR, MYOT, NAGA, NBAS, NBEAL2, NDUFS6, NECAP1, NEXMIF, NLRP3, NQO1, NSRP1, OR5K1, OTC, OTOF, OTUD5, PCDH10, PCDH11X, PDHB, PECAM1, PGF, PHRF1, PIGF, PIGL, PIGU, PKD1, PLA2G7, PLEK, PNKP, PNPLA1, PNPO, POLG, POLR3K, POP4, POR, PPARA, PRAG1, PRF1, PRKCD, PRL, PRRT2, PSMB9, PTEN, PTGDS, PTGS1, PTPN6, PUS3, QARS1, RAB7B, RASGRP1, RBFOX3, RELA, RHOBTB2, RIPK1, RNASEL, RSAD2, RSRC1, S100A9, SARS1, SCCPDH, SCN1B, SCN3B, SCN8A, SDHB, SEC61A1, SELL, SEMA6B, SERPINC1, SERPINI1, SHC1, SHOX, SLAMF1, SLC12A2, SLC12A3, SLC18A3, SLC19A2, SLC25A10, SLC25A19, SLC25A20, SLC32A1, SLC4A1, SLC4A8, SLC5A6, SLC6A3, SLC6A8, SLC7A6OS, SLC9A3, SOCS3, SPCS1, SPP1, SPTAN1, SPTBN2, SRRM3, ST3GAL3, STAT2, STAT3, STX2, SULT1A1, SULT1A3, SUOX, SYBU, SYN2, SYNPO, TANC2, TAS2R39, TBC1D22A, TBC1D2B, TCIRG1, TECPR2, TF, TLR3, TNFRSF1A, TRAPPC4, TREX1, TRIM21, TRMT5, TSHR, TSPAN6, TSPAN7, TUBGCP2, TYK2, TYR, UBA5, UBE4A, UBTF, UGCG, UGT1A4, UTP4, VARS1, VARS2, VCAM1, VIPR1, VPS50, WAC, WIPI1, XRCC6, ZBTB21, ZNF142

Column: mmc1.docx-1-Targets_10
Caption: Multimedia component 1
Genes (294): AAGAB, AARS2, ABCB11, ABTB2, ACAT1, ADARB1, ADGRV1, AFG2A, AGRN, AGTR2, AHCY, ALB, ALDH7A1, ALG12, ALG14, ALG2, ALG3, ALG6, AMD1, AP3B2, APOE, ARHGEF15, ATP1A3, ATP8B1, AUH, B3GNT2, BAG6, BCL6, BICD2, BRCA1, BRWD3, BTK, C1S, C2, C4A, CACNA1D, CACNA2D1, CALB1, CALCA, CAMP, CASP2, CD22, CD36, CDC42, CDK6, CDON, CEBPD, CELF4, CEMIP2, CENPB, CEP128, CFAP96, CFI, CHRNA7, COX5A, CREB1, CRYGA, CTSA, CTSF, CTSG, CUBN, CUL3, CX3CR1, CXCL10, CYB5A, CYP2E1, DCDC1, DECR1, DGAT2L6, DLG3, DNAH7, DRD3, DTNB, DYRK1A, DYRK3, ECHDC2, EDN1, EDNRB, EIF2AK2, EIF2S2, ELP3, EMX2, EXOC7, EXOC8, EXT2, FAM89A, FBXO9, FCN2, FGF12, FGF14, FOLH1, FTSJ1, GABRA3, GAD1, GAL, GFAP, GGT1, GOLGA8J, GPANK1, GPHN, GRIK5, GRIN1, GRM5, GTPBP3, HADHA, HCN1, HCN2, HCN4, HECW2, HIVEP1, HLA-DRB5, HMGCR, HSF1, HSPA5, HSPA8, IDE, IL13, IL16, IL1RAPL2, IL3, IRF2BPL, IRF7, ITGAX, ITGB2, ITPA, ITPKC, JAKMIP1, KCNC1, KCND2, KCND3, KCNJ3, KCNMA1, KIAA0319, KITLG, KLHL28, LCN2, LIAS, LIPT1, LOC102724428, LONP1, LRP1, LTK, LY9, LYST, MAFK, MAN2A1, MAP3K15, MARCHF6, MB, MDM2, MECP2, MED17, MLH3, MMP1, MMP9, MPDU1, MT-ND4, MT-ND5, MTFMT, MTHFR, MVP, MYOT, NADK2, NAGA, NAGS, NBAS, NBEAL2, NDUFS6, NEXMIF, NHLRC1, NLRC4, NLRP3, NPRL2, NSD2, NSRP1, NUS1, OR5K1, OTC, OTOF, OTUD6B, PCDH10, PCDH11X, PDGFRA, PDHB, PECAM1, PHRF1, PIGF, PIGL, PIGQ, PIGU, PLA2G7, PLEK, PLPBP, PNP, PNPLA1, PNPO, POGZ, POLG, POLR3K, PPT2, PRAG1, PRF1, PRKCD, PRL, PRRT2, PSMB9, PTGS1, PUS3, QARS1, RAB7B, RASGRP1, RELA, RHOBTB2, RIGI, RIPK1, RPLP0, RSAD2, RSRC1, S100A9, SARS1, SCARB2, SCN1B, SCN3B, SCN8A, SCN9A, SDHB, SEMA6B, SERPINC1, SERPINI1, SETD1B, SHC1, SHOX, SLAMF1, SLC12A3, SLC19A2, SLC25A10, SLC25A19, SLC25A20, SLC35G3, SLC4A1, SLC4A8, SLC5A6, SLC6A3, SLC6A8, SLC7A6OS, SLC9A3, SLC9A6, SMARCD2, SNAP25, SOCS3, SPCS1, SPTAN1, SPTBN2, SRRM3, ST3GAL3, STAT3, STX2, STX7, SUOX, SYBU, TACR1, TANC2, TANGO2, TBC1D1, TBC1D22A, TBC1D2B, TCIRG1, TECPR2, TEKT1, TF, TLR3, TMPO, TNFRSF1A, TOP1, TRAPPC4, TREM1, TREX1, TRMT5, TSHR, TSPAN7, TUBGCP2, UBA5, UBE4A, UGCG, VARS1, VARS2, VCAM1, VPS50, WAC, WDR26, WIPI1, XRCC6, ZBTB21, ZNF142

Column: mmc1.docx-1-Targets_11
Caption: Multimedia component 1
Genes (292): AAGAB, AARS2, ABCB11, ABTB2, ACAT1, ADARB1, ADGRV1, AFG2A, AGRN, AGTR2, AHCY, ALB, ALDH7A1, ALG2, ALG6, AMD1, AMER1, APOE, ARHGEF15, ATP13A2, ATP1A3, ATP8B1, AUH, B3GNT2, BAG6, BCL6, BICD2, BRCA1, BRWD3, BTK, C12orf57, C1S, C4A, CACNA1D, CACNA1E, CALCA, CAMP, CASP2, CCL4, CD22, CD36, CDC42, CDK6, CDON, CEBPD, CELF4, CEMIP2, CENPB, CEP128, CFAP96, CFH, CFI, CHD2, CLIC6, CNR1, COX5A, CREB1, CRYGA, CTSA, CTSG, CUBN, CUL3, CX3CR1, CXCL10, CYB5A, CYP2E1, DCDC1, DECR1, DEPDC5, DGAT2L6, DLG3, DRD3, DTNB, DYRK1A, DYRK3, ECHDC2, EDN1, EDNRB, EIF2AK2, EIF2S2, ELP3, EMX2, EXOC7, EXOC8, EXT2, FAM167A, FAM89A, FBXL4, FBXO9, FCN2, FKTN, FOLH1, FTSJ1, GABRA3, GAD1, GAL, GFAP, GLI3, GLUD1, GOLGA8J, GPANK1, GPHN, GRIK5, GRIN1, GTPBP3, HADHA, HCN2, HCN4, HECW2, HLA-DRB5, HMGCR, HSF1, HSPA5, HSPA8, IDE, IGFBP1, IL13, IL16, IL3, IRF2BPL, IRF7, ITGAX, ITGB2, ITPA, ITPKC, JAKMIP1, JAZF1, KCND2, KCND3, KCNJ3, KCNJ6, KCNMA1, KDM2B, KIAA0319, KITLG, KLHL28, KMT2D, LCN2, LIAS, LOC102724428, LONP1, LRP1, LTK, LY9, LYST, MAFK, MAN2A1, MAP3K15, MARCHF6, MB, MDM2, MECP2, MED17, MICU3, MLH3, MMP9, MPDU1, MT-ND4, MT-ND5, MTFMT, MTHFR, MVP, MYOT, NACC1, NADK2, NAGA, NAGS, NBAS, NBEAL2, NEXMIF, NHLRC1, NLRC4, NLRP3, NPRL2, NSD2, NSRP1, NUS1, OR5K1, OTC, OTOF, OTUD6B, OTUD7A, PCDH10, PCDH11X, PDGFRA, PDHB, PECAM1, PHRF1, PIGF, PIGL, PIGQ, PIGU, PLA2G7, PLEK, PLPBP, PNP, PNPLA1, PNPO, POGZ, POLG, POLR3B, POLR3K, PPT2, PRF1, PRL, PSMB9, PTGS1, PUS3, QARS1, RAB7B, RASGRP1, RELA, RIPK1, RPLP0, RSAD2, RSRC1, S100A9, SAMD12, SARS1, SCARB2, SCN1B, SCN3B, SCN8A, SEMA6B, SERPINC1, SERPINI1, SETD1B, SGCZ, SHC1, SHOX, SLAMF1, SLC12A3, SLC19A1, SLC19A2, SLC19A3, SLC25A19, SLC25A20, SLC35G3, SLC4A1, SLC4A8, SLC5A6, SLC6A3, SLC6A8, SLC7A6OS, SLC9A3, SMARCD2, SOCS3, SOD1, SPCS1, SPTAN1, SPTBN2, SRRM3, ST3GAL3, STAT3, STX2, STX7, SYBU, TACR1, TANC2, TBC1D1, TBC1D22A, TBC1D24, TBC1D2B, TCIRG1, TEKT1, TF, TGFB1, TLR3, TMPO, TNFRSF1A, TOP1, TRAPPC4, TREM1, TRMT5, TSEN15, TSHR, TSPAN7, TUBGCP2, UBA5, UBE4A, UGCG, VARS1, VARS2, VCAM1, VPS50, VPS53, WAC, WDR26, WIPI1, XRCC6, ZBTB21, ZNF142

Column: mmc1.docx-1-Targets_12
Caption: Multimedia component 1
Genes (285): AAGAB, AASS, ABCA2, ABCB11, ABTB2, ADARB1, ADAT3, ADGRV1, AFG2A, AHCY, ALDH7A1, ALG6, AMER1, AMN, ARFGEF1, ARG1, ARHGEF15, ATAD1, ATP13A2, ATP1A3, ATP8B1, B3GNT2, BAG6, BCL6, BEND6, BICD2, BORCS5, BRWD3, BTK, C12orf57, CACNA1D, CACNA1E, CACNA1I, CASP3, CASP8, CCL4, CD22, CD28, CD34, CD36, CDH9, CDK6, CDKN2A, CEBPD, CELF4, CENPB, CEP128, CFAP96, CFH, CFHR2, CFI, CHD2, CHGA, CHRNA1, CLIC6, CNNM2, CNR1, COG1, COG4, CREB1, CRP, CRYGA, CSF2, CSNK1G1, CTSG, CX3CR1, CXCL10, CXCL9, CYB5A, CYP2E1, DARS2, DCDC1, DDX54, DECR1, DEPDC5, DHDDS, DHX16, DLG3, DLL1, DNAJC24, DNMT1, DRD3, DYNLT1, DYRK1A, DYRK3, ECHDC2, EDN1, EIF2AK2, ELP4, EXOC8, EXT2, FAM167A, FAM89A, FBXL4, FCGR3A, FKTN, FOLH1, GABBR1, GABRA3, GABRB3, GBA1, GJC2, GLI3, GLUD1, GP1BA, GPR55, GPT2, GRIN1, GRM7, GSPT2, GSS, GUF1, HCN2, HECW2, HLA-DRB5, HLA-G, HMGCR, HSF1, HSPA5, HSPA8, HSPD1, HTR1A, HTR3A, IDE, IGFBP1, IL13, IL16, IL2, IL3, IL36R, IRF3, IRF7, ITGB2, JAKMIP1, JAZF1, KCNAB2, KCNJ11, KCNJ6, KCNMA1, KDM2B, KIAA0319L, KMT2D, KRTAP5-2, LCN2, LIAS, LOC102724428, LONP1, LTA, LY6G5B, LY9, MAFK, MAN2A1, MB, MDM2, MECP2, MED17, MEF2C, MICU3, MLH3, MLYCD, MOG, MRI1, MT-CO3, MT-ND5, MVP, MYOT, NACC1, NADK2, NAGS, NBEAL2, NEXMIF, NHLRC1, NLRC4, NLRP3, NPRL2, NR1I2, NRM, NUS1, NVL, OTC, OTOF, OTUD6B, OTUD7A, PACRG, PANK2, PCDH11X, PDGFRA, PDHA1, PECAM1, PEX12, PGAP2, PHRF1, PIGL, PIGQ, PIGT, PIGY, PLPBP, PNP, PNPO, POGZ, POLG, POLR3B, PPIG, PPT2, PRDM16, PSEN1, PSMB9, PSTPIP1, PTGS1, PTPN11, PTPRZ1, RAB27A, RPLP0, RSAD2, RYR1, SAMD12, SAPCD1, SARS1, SCARB2, SCN10A, SCN1A, SCN1B, SCN3B, SCN8A, SELE, SERAC1, SERPINC1, SETD1B, SGCZ, SHOX, SKIC2, SLAMF1, SLC19A1, SLC19A2, SLC19A3, SLC1A1, SLC22A14, SLC30A3, SLC35A3, SLC35G3, SLC4A1, SLC4A8, SLC6A13, SLC9A9, SMARCD2, SOD1, SPATA22, SPCS1, SPTAN1, STAMBP, STX7, SYNJ1, SYT1, TACR1, TBC1D1, TBC1D24, TCF19, TCIRG1, TF, TGFB1, TMPO, TNFAIP3, TNFRSF1A, TNFSF4, TOP1, TRAPPC9, TREM1, TRMT5, TSEN15, TSHR, TSPYL4, TUBA1A, TXNL1, TXNRD2, UGCG, UGT1A6, VARS1, VARS2, VPS53, WASF1, WDR26, XRCC6, ZDHHC9, ZNF221, ZNF385D

Column: mmc1.docx-1-Targets_13
Caption: Multimedia component 1
Genes (282): AASS, ABCA2, ABCA4, ABCC1, ACADL, ADARB1, ADAT3, ADPRS, ALDH7A1, AMN, ANGPT1, AP2M1, APCS, ARFGEF1, ARG1, ARHGAP11B, ARHGAP31, ARX, ATAD1, ATP13A4, ATP1A1, ATP1A3, ATP6AP2, ATRIP, BCHE, BCL2, BEND6, BLK, BORCS5, C4B_2, CACNA1B, CACNA1D, CACNA1I, CACNA1S, CACNB4, CALB2, CASP3, CASP8, CD14, CD28, CD34, CD99L2, CDC50B, CDH9, CDKN2A, CEP128, CFHR2, CHD2, CHGA, CHRNA1, CLCN3, CNKSR2, CNNM2, CNTN1, COASY, COG1, COG4, COG5, COL10A1, CRP, CSF2, CSN1S1, CSNK1G1, CXCL9, CYP2C19, CYP2D6, DARS2, DCAF7, DDX54, DEPDC5, DHDDS, DHPS, DHX16, DIAPH1, DKC1, DLL1, DMD, DMXL2, DNAJC24, DNM1, DNMT1, DYNC2I2, DYNLT1, EIF2S1, ELP4, ELP6, EMC10, ENG, EP300, EPHB2, ERLIN2, EXOC8, FAAH, FCGR3A, FCGR3B, FGA, FIG4, GABBR1, GABRB3, GBA1, GIMAP5, GJC2, GJD2, GMPPB, GNLY, GOT2, GP1BA, GPD1L, GPR55, GPT2, GRIA4, GRIK2, GRM7, GSPT2, GSS, GTF2H2, GTF2H4, GUF1, HADH, HCN2, HECW2, HLA-G, HPX, HSPA1A, HSPD1, HTR1A, HTR3A, IGFBP1, IL11RA, IL12A, IL2, IL26, IL2RB, IL33, IL36R, IPPK, IRF2BPL, IRF3, IRF5, ITK, KCNAB2, KCNAB3, KCNJ11, KCNJ6, KIAA0319L, KMT2A, KMT2D, KMT2E, KRTAP5-2, LBP, LEF1, LIAS, LMNB1, LMNB2, LRRC1, LTA, LY6G5B, MAFG, MBL2, MECP2, MED17, MEF2C, MLN, MLYCD, MMP8, MOG, MPO, MRI1, MRM2, MT-CO2, MT-CO3, MT-ND5, MTR, MXI1, MYRF, NEUROD2, NFIX, NIPA1, NLRP12, NOS2, NR1I2, NR1I3, NR4A2, NRM, NVL, OCA2, OPA3, OTUD6B, PACRG, PANK2, PCDH17, PDHA1, PDYN, PEX12, PFKM, PGAP1, PGAP2, PIGB, PIGK, PIGN, PIGT, PIGY, PNPO, POLG, PPIG, PRDM16, PRDM8, PRRT1, PRRT2, PSEN1, PSTPIP1, PTPN11, PTPN23, PTPRC, PTPRZ1, PURA, PYY, QARS1, RAB27A, RBFOX1, RFPL2, RHOA, RNF166, ROBO2, RTTN, RYR1, SAPCD1, SCN10A, SCN1A, SCN1B, SECISBP2, SELE, SELP, SERAC1, SETD1B, SEZ6, SKIC2, SLC19A3, SLC1A1, SLC22A14, SLC30A3, SLC35A3, SLC37A4, SLC47A2, SLC6A13, SLC9A1, SLC9A9, SOX17, SPATA22, STAMBP, STAT6, SYNJ1, SYT1, TBC1D24, TCF19, TEKT2, TEKT4, TNFAIP3, TNFSF10, TNFSF13, TNFSF4, TRAPPC11, TRAPPC9, TSC1, TSC2, TSEN15, TSHR, TSPYL4, TUBA1A, TXNL1, TXNRD2, UBE3A, UGT1A6, VARS1, VPS50, WASF1, WDR4, WWOX, YEATS2, ZDHHC9, ZNF221, ZNF385D

Column: mmc1.docx-1-Targets_14
Caption: Multimedia component 1
Genes (293): AASS, ABCA4, ABCC1, ACADL, ADGRV1, ADPRS, AFG2A, AHDC1, AMN, ANGPT1, ANKLE2, AOC3, AP2M1, APCS, APP, ARFGEF1, ARG1, ARHGAP11B, ARHGAP31, ARHGEF2, ATAD1, ATP13A4, ATP1A1, BCHE, BCL2, BDNF, BUD23, C4B_2, CACNA1B, CACNA1S, CACNB4, CACNG2, CALB2, CAPN3, CASP3, CASP8, CAT, CCL19, CD14, CD27, CD28, CD34, CD4, CD69, CD99L2, CDC50B, CERS1, CHRNA1, CIDEC, CLCN3, CLEC5A, CLSTN1, CNNM2, CNTN1, COASY, COG4, COL10A1, COL2A1, CPS1, CRP, CSF1, CSF2, CSN1S1, CSRNP3, CXCL12, CYP2D6, DARS2, DCAF7, DCX, DHPS, DHX16, DIAPH1, DKC1, DLL1, DNASE1L1, DNMT1, DYNC2I2, EFHC2, EFTUD2, EIF2B3, EIF2S1, ELAC2, ELP4, ELP6, EMC10, ENG, ENO2, EPHB2, ERLIN2, ERVW-1, ETV6, EXOC8, F10, F8, FAAH, FCGR1A, FGA, FLNA, FLT1, FOXP1, GABBR1, GABBR2, GBA1, GIMAP5, GJC2, GJD2, GMPPB, GNLY, GP1BA, GPD1L, GPR55, GPT2, GRIA1, GRIK2, GRIN2B, GSPT2, GTF2H2, GTF2H4, HACE1, HADH, HCN2, HERC2, HLA-DPA1, HPS6, HPX, HSPA1A, HSPD1, HTR1A, HTR3A, IFI27, IFNB1, IL11RA, IL12A, IL2, IL26, IL2RB, IL33, IPPK, IRF2BPL, IRF3, ISG15, ITK, JAK2, KCNA1, KCNAB2, KCNAB3, KCNB1, KCNJ11, KCNK4, KIAA0319L, KMT2A, KMT2E, KRAS, LBP, LEF1, LIAS, LMNB1, LMNB2, LPIN1, LRRC1, MAFG, MAGOH, MCPH1, MED17, MEF2C, MLC1, MLN, MLYCD, MMP2, MMP8, MOGS, MPO, MRM2, MT-CO1, MT-CO3, MTR, MX1, MXI1, MYO9A, MYRF, NDUFA9, NFIX, NFKB1, NIPA1, NIPA2, NLRP12, NOS2, NR1I3, NR4A2, OPA3, OTUD6B, PACRG, PAK1, PANK2, PCDH17, PDHA1, PFKM, PGAP2, PHF21A, PIGB, PIGK, PIGN, PIGQ, PIGS, PIGT, PIGY, PLCB1, POLL, PRDM16, PRDM8, PRKAG2, PRRT1, PRRT2, PSTPIP1, PTPN11, PTPN23, PTPRC, PTPRZ1, PURA, PYY, QARS1, RAB27A, RBFOX1, RFPL2, RHOA, RNF166, ROBO2, RTTN, RYR1, SCN10A, SCN1B, SCN2B, SECISBP2, SELP, SERAC1, SERPINE1, SETD1B, SEZ6, SIK1, SLC17A7, SLC1A1, SLC37A4, SLC44A1, SLC47A2, SLC4A7, SLC5A7, SLC9A1, SLC9A9, SMC1A, SOD2, SOX17, SPATA22, SRGAP2, STAMBP, STAT1, STAT6, STK31, STRADA, SYNGAP1, SYNJ1, SYT1, SZT2, TANC2, TBCD, TEKT2, TEKT4, TLR7, TNFAIP3, TNFRSF11B, TNFSF10, TNFSF13, TNFSF13B, TNFSF4, TRAPPC9, TSC1, TSEN2, TSPO, TSPYL4, TUBA1A, TUBGCP2, TXNRD2, TYRO3, UBE3A, UFSP2, UGT1A1, UGT1A6, UGT1A7, VAMP1, VPS50, WDR4, WWOX, YEATS2, ZDHHC9

Column: mmc1.docx-1-SCN1A
Caption: Multimedia component 1
Genes (288): AASS, ABCA4, ABCC1, ACADL, ADPRS, AFG2A, AGER, AHDC1, ALDH5A1, ALG13, AMN, ANGPT1, ANKLE2, AP2M1, APCS, APP, ARFGEF1, ARG1, ARHGAP11B, ARHGAP31, ATAD1, ATP13A4, ATP1A1, BCHE, BCL2, BDNF, C19orf12, C4B_2, CACNA1B, CACNA1D, CACNA1S, CACNG2, CALB2, CALR, CAPN2, CASP3, CASP8, CD14, CD28, CD34, CD79A, CD8A, CD99L2, CDC50B, CERS1, CFB, CHKA, CHRNA1, CHRNE, CLCN3, CNNM2, CNTN1, COASY, COG4, COL10A1, COX14, CPS1, CRP, CSF2, CSN1S1, CXCL12, CXCR5, CYP2D6, DARS2, DCAF7, DCX, DHDDS, DHFR, DHPS, DHX16, DIAPH1, DKC1, DLL1, DNMT1, DYNC2I2, DYRK1B, EFTUD2, EIF2B3, EIF2S1, ELP4, ELP6, EMC10, ENO2, EPHB2, ERBB4, ERLIN2, EXOC8, F3, FAAH, FGA, FLNA, FOXP1, GABBR1, GABBR2, GABRB1, GABRB2, GABRD, GBA1, GHRL, GIMAP5, GJC2, GJD2, GMPPB, GNB1, GNLY, GP1BA, GPD1L, GPR55, GPT2, GRIA1, GRIK2, GRIN2B, GSPT2, GTF2H2, GTF2H4, HADH, HAVCR1, HAVCR2, HBB, HCN2, HLA-A, HNRNPU, HPX, HSPA1A, HSPA1L, HSPD1, HTR1A, HTR3A, IGFBP2, IGFBP3, IL11RA, IL12A, IL17A, IL1A, IL2, IL26, IL2RB, IL33, IMPA1, IPPK, IRF2BPL, IRF3, ITK, KCNA1, KCNAB2, KCNAB3, KCNJ11, KCNK4, KCNQ2, KCNQ3, KIAA0319L, KMT2A, LBP, LEF1, LIAS, LMNB1, LMNB2, LPIN1, LRRC1, MAF, MAFG, MAPT, MCPH1, MDGA2, MED17, MEF2C, MLC1, MLN, MLYCD, MMP8, MOGS, MPO, MRM2, MRPS30, MT-CO1, MT-CO3, MTR, MXI1, MYRF, NFIX, NFU1, NIPA1, NIPA2, NLRP1, NLRP12, NOS2, NR1I3, NR4A2, NTRK1, NUP214, OPA3, OTUD6B, PACRG, PAK1, PANK2, PCDH17, PCDH8, PDHA1, PFKM, PGAP2, PHF21A, PIGN, PIGQ, PIGY, PLA2G4A, PLCB1, PRDM16, PRDM8, PRICKLE1, PRRT1, PRRT2, PSTPIP1, PTPN11, PTPN23, PTPRC, PTPRZ1, PYY, QARS1, RAB27A, RFPL2, RHOA, RNF166, ROBO2, RTTN, RYR1, SAA4, SCN10A, SCN1A, SCN2A, SCN2B, SCN9A, SECISBP2, SELP, SERAC1, SETD1B, SEZ6, SIK1, SLC1A1, SLC37A4, SLC44A1, SLC47A2, SLC4A7, SLC7A7, SLC9A1, SLC9A9, SMC1A, SNRPE, SOX17, SPATA22, SPN, SRC, SRGAP2, SRPRA, STAMBP, STAT6, STRADA, STX1B, SYNGAP1, SYNJ1, SYT1, SZT2, TAF13, TBCD, TEKT2, TEKT4, TLR8, TNFAIP3, TNFSF10, TNFSF13, TNFSF4, TPO, TRAPPC9, TSEN2, TSPYL4, TUBA1A, TXNRD2, UBC, UFSP2, UGT1A1, UGT1A6, UMOD, VPS16, VPS50, WASF1, WDR4, WDR45, YEATS2, ZDHHC9

Column: mmc1.docx-1-KCNT1
Caption: Multimedia component 1
Genes (290): AASS, ABCA4, ABCC1, ACADL, ACTL6B, ADAM22, ADIPOQ, ADPRS, AFG2A, AGER, AHDC1, AMN, ANGPT1, ANK3, ANKLE2, AP2M1, AP4B1, APCS, APP, ARFGEF1, ARG1, ARHGAP11B, ARHGAP31, ATAD1, ATP13A4, ATP1A1, BCHE, BCL2, BDNF, BRD2, C19orf12, C4B_2, CACNA1B, CACNA1D, CACNA1S, CACNG2, CALB2, CALR, CAPN2, CASP3, CASP8, CD14, CD28, CD79A, CD8A, CD99L2, CDC50B, CERS1, CFB, CFTR, CHKA, CHRNA1, CHRNA4, CHRNE, CLCN3, CNNM2, CNTN1, COASY, COL10A1, COX14, CPS1, CRP, CSN1S1, CXCL12, CXCR5, CYP2D6, DARS2, DCAF7, DCX, DHDDS, DHFR, DHPS, DHX16, DIAPH1, DKC1, DLL1, DYNC2I2, DYRK1B, EFTUD2, EHMT1, EIF2B3, EIF2S1, ELP1, ELP4, ELP6, EMC10, ENO2, EPHB2, ERBB4, ERLIN2, EXOC8, F3, FAAH, FCGR2A, FCHO1, FGA, FLNA, FOXP1, GABBR2, GABRB2, GABRG3, GBA1, GHRL, GIMAP5, GJC2, GJD2, GMPPB, GNB1, GNLY, GP1BA, GPD1L, GRIA1, GRIK2, GRIN2B, GSPT2, GTF2H2, GTF2H4, HADH, HAVCR1, HAVCR2, HBB, HCN2, HLA-A, HNRNPU, HPX, HSPA1A, HSPA1L, HTR1A, HTR3A, IFNA1, IFNG, IGFBP2, IGFBP3, IL11RA, IL12A, IL17A, IL1A, IL2, IL26, IL2RB, IL33, IMPA1, INS, IPPK, IRF2BPL, IRF3, ITK, KCNA1, KCNAB2, KCNAB3, KCNK4, KCNK9, KCNQ2, KCNV2, KIAA0319L, KMT2A, LBP, LEF1, LIAS, LMNB1, LMNB2, LPIN1, LRRC1, MAF, MAFG, MAPT, MCPH1, MDGA2, MED17, MEF2C, MLC1, MLN, MMP8, MOGS, MPO, MRM2, MRPL12, MRPS30, MT-CO1, MTR, MXI1, MYRF, NAXE, NFIX, NFU1, NIPA1, NIPA2, NLRP1, NLRP12, NOS2, NR1I3, NR4A2, NTRK1, NUP214, OPA3, OTUD6B, PAK1, PCDH17, PCDH8, PFKM, PHF21A, PIGN, PIGQ, PLA2G4A, PLCB1, PRDM16, PRDM8, PRICKLE1, PRRT1, PRRT2, PSTPIP1, PTPN23, PTPRC, PYY, QARS1, RAB11A, RFPL2, RHOA, RNF166, ROBO2, RTTN, RYR1, SAA4, SCN10A, SCN1A, SCN2A, SCN2B, SCNM1, SECISBP2, SELP, SEPSECS, SERAC1, SETD1A, SETD1B, SEZ6, SIGLEC5, SIK1, SLC37A4, SLC44A1, SLC47A2, SLC4A7, SLC7A7, SLC9A1, SMC1A, SNIP1, SNRPE, SOX17, SPG7, SPN, SRC, SRGAP2, SRPRA, STAT6, STH, STK39, STRADA, STX1B, STXBP1, SYNGAP1, SYT1, SZT2, TAF13, TBCD, TEKT2, TEKT4, TLDC2, TLR8, TNFSF10, TNFSF13, TNFSF4, TPK1, TPO, TPP1, TRAPPC9, TRPV1, TSEN2, TSPYL4, TUBA1A, TXNRD2, UBC, UFSP2, UGT1A1, UMOD, VPS16, VPS50, WASF1, WDR4, YEATS2, ZEB2, ZNF135

Column: mmc1.docx-1-KCNT1_1
Caption: Multimedia component 1
Genes (283): ABCB1, ABCC1, ACADS, ACADSB, ACHE, ACTL6B, ADA2, ADAM22, ADIPOQ, AGER, ALMS1, ANK3, ANKH, AP4B1, APOL1, ARHGAP31, ATP2C2, ATP7A, BANK1, BCL2, BDNF, BID, BOLA3, BRAT1, C19orf12, C1QC, C3, CACNA1B, CACNA1D, CACNG2, CALR, CAMSAP2, CAPN2, CCHCR1, CCL3, CD14, CD19, CD46, CD79A, CD8A, CDC50B, CDSN, CEP152, CFB, CFTR, CHKA, CHRNA4, CHRNE, CLPB, CNIH3, CNTN1, CNTN2, COL11A1, COL11A2, COX14, CPA6, CSN1S1, CST3, CTSB, CXCL12, CXCL13, CXCR4, CXCR5, CYP2U1, DAG1, DCAF7, DHDDS, DHFR, DHPS, DHX16, DIAPH1, DLG4, DSP, DXO, DYRK1B, ECHS1, EFHC1, EGFR, EHHADH, EHMT1, EIF2S1, ELP1, EMC10, ERBB4, ETFA, F3, FAAH, FCGR2A, FCHO1, FGA, FLNA, GABBR2, GABRA6, GABRB2, GABRD, GABRG2, GABRG3, GHRL, GIMAP5, GJD2, GLS, GNB1, GNLY, GPAA1, GPD1L, GPT, GRIA2, GRIK2, GRIN2B, GTF2H2, GTF2H4, HADH, HAVCR1, HAVCR2, HBB, HCN1, HCN2, HIBCH, HLA-A, HNRNPU, HPX, HSPA1L, HTR1A, IBA57, IFIH1, IFNA1, IFNG, IGFBP2, IGFBP3, IL11RA, IL12A, IL12RB1, IL17A, IL1A, IL26, IL2RB, IL33, IMPA1, INS, IPPK, ITK, KANSL1, KCNA1, KCNH1, KCNK9, KCNMA1, KCNMB3, KCNQ3, KCNV2, KIF1B, KMT2A, LBR, LEF1, LIAS, LMNB1, LUZP4, LY6G5C, MAF, MAFG, MAP2K2, MAPT, MDGA2, MED17, MIF, MLN, MMP8, MRPL12, MRPS30, MT-CO1, MT-ND6, NAV1, NAXE, NF1, NFU1, NLRP1, NLRP12, NOS3, NUP214, OR52B2, OR6P1, OSGEP, OTUD6B, PAK1, PCDH17, PCDH8, PIGK, PIGN, PIGQ, PIGU, PLA2G4A, PLA2G6, PLCB1, PLK2, PNKD, PPP1R15B, PRDM8, PRICKLE1, PRODH, PSMC4, PSORS1C2, PTPRB, PYY, RAB11A, RANBP2, RBFOX2, RFPL2, RHOA, RIPK1, RNASEH2A, RNF166, RORA, RORB, RPL10, RTN4IP1, SAA4, SCN1A, SCN2A, SCN2B, SCNM1, SELP, SEPSECS, SETD1A, SETD5, SIGLEC5, SIK1, SLC29A3, SLC47A2, SLC4A10, SLC7A7, SLPI, SMPD1, SNIP1, SNRPE, SOX17, SPG7, SPN, SRC, SRPRA, SST, STAT6, STH, STK39, STRADA, STX11, STX1B, STXBP1, SYNGAP1, SZT2, TAF13, TASL, TBC1D24, TIMM50, TLDC2, TLR8, TNFSF10, TNFSF13, TNRC6B, TPK1, TPO, TPP1, TRMT1, TRNT1, TRPV1, TUBA1B, UBA2, UBC, UGT1A8, UGT1A9, UMOD, UNC13D, VPS16, VPS50, VWF, WARS2, WASF1, WDR1, WDR37, WDR4, YARS2, YEATS2, YPEL1, ZEB2, ZNF135

Column: mmc1.docx-1-KCNT1_2
Caption: Multimedia component 1
Genes (285): ABCB1, ABCB7, ABCG2, ACADS, ACADSB, ACHE, ACTA1, ADA2, ADGRV1, ADORA1, AGA, AIM2, ALDH4A1, ALMS1, ANKH, ANO3, ANXA5, APOA1, APOL1, ARHGAP11A, ARSA, ASPA, ATP2C2, ATP7A, BANK1, BCL2L1, BID, BOLA3, BRAT1, C1QC, C3, CACNA1C, CACNA1D, CACNA2D2, CACNG2, CAMSAP2, CASK, CASP10, CASP9, CAV3, CCHCR1, CCL3, CCR7, CD19, CD209, CD38, CD46, CDKN1B, CDSN, CEP152, CHRNA4, CIITA, CIZ1, CLCNKB, CLPB, CLU, CNIH3, CNNM2, CNTN2, COG2, COL11A1, COL11A2, COL4A5, CPA6, CSNK2B, CST3, CSTB, CTSB, CXCL13, CXCR4, CYB561D2, CYP1A2, CYP2U1, DAG1, DCN, DEAF1, DENND5A, DHDDS, DHPS, DHX16, DLG4, DNAAF4, DSP, DXO, ECHS1, EDN3, EDNRA, EFHC1, EGFR, EHHADH, EIF2S3, EPSTI1, ERAS, ERCC2, ETFA, EXOC7, FAHD2A, FBXL3, FCGR2B, FGB, G6PC3, GABBR2, GABRA6, GABRD, GABRG2, GALC, GATA3, GLI2, GLS, GNAO1, GNRH1, GPAA1, GPR37, GPT, GRIA2, GRIK2, GRIN1, GRM7, GSN, GZMB, HCN1, HIBCH, HIKESHI, HMGB1, HS6ST2, HSPA4, IBA57, IFIH1, IFNAR1, IGF1, IL12RB1, IRAK1, KANSL1, KCNA2, KCNAB1, KCNH1, KCNJ4, KCNMA1, KCNMB3, KCNQ3, KIF1B, LBR, LGI4, LSM2, LUZP4, LY6G5C, LYN, MAP1B, MAP2K2, MED17, MEFV, MICA, MICB, MIF, MMAB, MOCS1, MOCS2, MRC1, MT-CO1, MT-ND6, NAT2, NAV1, NDUFAF2, NF1, NOS3, NRROS, NRXN2, NUP62, OLIG1, OPRM1, OR11A1, OR52B2, OR6P1, OSGEP, PANX1, PC, PCDH7, PDCD1, PEPD, PHF21A, PHF6, PIGK, PIGN, PIGQ, PIGU, PLA2G2A, PLA2G6, PLAAT5, PLCG1, PLK2, PLP1, PNKD, POMT1, PPP1R15B, PRICKLE2, PRODH, PRRT2, PSMC4, PSORS1C2, PTH1R, PTPN23, PTPRB, RAB7A, RANBP2, RARS2, RBFOX2, RIPK1, RNASEH2A, RNASEH2B, RORA, RORB, RPL10, RPSA, RTN4IP1, SAA1, SAG, SCN11A, SCN1A, SCN2A, SCN5A, SCN8A, SEPSECS, SETD5, SIGLEC1, SKOR2, SLAMF7, SLC25A15, SLC25A25, SLC26A1, SLC29A3, SLC4A10, SLC4A4, SLC5A9, SLPI, SMPD1, SNIP1, SORT1, SOX2, SPG7, SST, STH, STRADA, STX11, STXBP1, SV2B, SZT2, TASL, TBC1D24, TBK1, TEKT3, THPO, TIMM50, TLR5, TMEM186, TNFSF15, TNNI3, TNRC6B, TP53BP2, TPP1, TRAM2, TRAPPC10, TRAPPC2L, TRIM8, TRMT1, TRNT1, TRPV2, TTR, TUBA1B, TUBGCP5, UBA2, UGT1A8, UGT1A9, UNC13D, VASP, VDR, VPS16, VWF, WARS2, WASF1, WDR1, WDR37, WDR4, WDR45B, YARS2, YPEL1

Column: mmc1.docx-1-FEB5
Caption: Multimedia component 1
Genes (293): ABCB1, ABCB7, ABCG2, ACADS, ACHE, ACP5, ACTA1, ADA2, ADGRV1, ADM, ADORA1, ADPRS, ADSL, AGA, AGT, AGTR1, AIM2, ALMS1, ALPP, ANKH, ANXA5, AP4S1, APOA1, APOL1, ARHGAP11A, ARHGEF9, ARSA, ASPA, ATG2A, ATP7A, AVP, BANK1, BCL2L1, BID, BOLA3, BPTF, BRAF, BRAT1, BRCC3, BTNL2, C1QC, C3, CACNA1C, CACNA1D, CACNA2D2, CASP10, CASP9, CAV3, CCL3, CCL5, CCR6, CCR7, CD209, CD38, CDKN1B, CELF2, CEP152, CHRNA2, CHRNB2, CIITA, CINP, CIZ1, CLEC4C, CLPB, CLU, CNNM2, CNTN2, COL13A1, COL4A5, CSTB, CTSB, CYP11A1, CYP1A2, CYP2U1, DAG1, DCN, DEAF1, DENND5A, DHDDS, DHPS, DHX16, DHX30, DHX37, DIAPH1, DLG4, DNAAF4, EDN3, EDNRA, EEF1A2, EGFR, EHHADH, EIF2B1, EIF2S3, ELANE, EPSTI1, ERAS, ERCC2, ERVV-1, ETFA, ETFB, EXOC7, FAHD2A, FANCA, FAR1, FGB, FGD1, FGFR2, FOXP3, G6PC3, GABRA2, GABRA4, GABRA6, GATA3, GJA1, GLA, GLI2, GLS, GLUL, GNAO1, GNRH1, GPAA1, GPR37, GPT, GRIA2, GRIA4, GRIN1, GRM7, GSN, GZMB, HBG2, HCN1, HCN2, HIBCH, HIKESHI, HLA-B, HMGB1, HNRNPAB, HS6ST2, HSPA4, HSPB1, IBA57, IER3IP1, IFIH1, IFNAR1, IGF1, IL17F, IL18, IL36RN, IRAK4, IRF4, KANSL1, KCNA10, KCNA2, KCNA4, KCNAB1, KCNH5, KCNJ4, KHDRBS3, KIF1B, KLK3, LGI1, LINGO1, LIPI, LIX1, LSM2, LYN, MAP1B, MAPK1, MBP, MED17, MEFV, MERTK, MICA, MICB, MMAB, MOCS2, MRC1, MT-ND6, MYD88, MYH9, NAT2, NAV1, NDUFA12, NF1, NOS3, NRROS, NRXN2, NUP62, OLIG1, OSGEP, P3H3, PANX1, PCDH7, PCNA, PDE6A, PDHX, PEPD, PHF21A, PICK1, PIGM, PIGT, PIGU, PLA2G2A, PLAAT5, PLCG1, PLK2, PNKP, POMT1, PPP1R15B, PRMT7, PRODH, PRRT2, PSTPIP2, PTHLH, PTPN23, PTPRB, PVALB, RAB7A, RANBP2, RARS2, RBP4, RELN, RNASEH2A, RNASEH2B, RORB, RPL10, RPSA, SAA1, SAG, SCN1A, SCN8A, SCO2, SERPINA1, SETD5, SIGLEC1, SKOR2, SLAMF6, SLAMF7, SLC12A5, SLC17A5, SLC22A5, SLC25A15, SLC25A25, SLC26A1, SLC4A10, SLC4A4, SLC5A9, SMPD1, SNRPB, SNRPN, SON, SORT1, SPAST, SPATA13, SST, ST8SIA2, STX11, SV2B, SYN3, SYTL4, TBC1D2B, TBK1, TBX21, TEKT3, TIMM50, TLR5, TMEM186, TMEM70, TNF, TNFRSF4, TNFSF15, TNNI3, TNRC6B, TP53BP2, TRAM2, TRAPPC10, TRMT1, TRNT1, TRPV2, TTC21B, TUBGCP5, UNC13D, VASP, VDR, VPS16, VWF, WARS2, WASF1, WDR1, WDR37, WDR45B, WDR73, YARS2
